Source: Rummagene, which extracts columns of genes from supplementary tables. Genes are given as human symbols even where the study used another organism, and not in the table's order.

Genes (494): HNRNPK, RBMY1A1, H3C2, ACTB, TXNDC17, HOXA7, NOS3, PEPD, C9orf78, CKB, STAT5A, SUMO1, DCX, HLCS, MAZ, GLI2, GFPT2, NXNL1, SLX4IP, NCDN, MVK, PCNA, DDX39A, HDAC7, CEP85, CCNL1, ORC4, IDO1, MPG, STN1, OGFR, PAX8, PAGE2, MAP4, RAD50, TSSC4, NBN, RFC5, BCL7B, SMARCAL1, ALDOA, ACOT7, DBN1, EVL, HMGN4, FBP1, THOC2, GAGE5, EXO1, ERCC4, ZNF827, TAGLN, ENAH, THOC6, GRHL2, KIAA1191, RPP25, MAGOHB, XRCC6, CSNK2A1, PRDX1, ARID3B, RECQL4, PINX1, SCYL1, NR2F1, MAD1L1, H4C5, SULT4A1, UBE2I, TNKS2, PFKP, NOP9, PAK4, DPP3, CTBP1, PPP1R2, ESR2, VDR, MCM7, MXD1, ATM, ESR1, SMC5, ENSA, AK1, TUBB3, SMCHD1, JUN, TUBB, TERF2, RFPL3, PRMT5, TERB1, NEK7, AIPL1, NR2C2, NHP2, HUS1, RNF10, C1orf174, ANKMY2, DEK, PPM1G, ENO2, MAGEA4, NSMCE2, SIRPD, AVPR1B, ERCC5, SULT1C2, CAND1, TBC1D10A, CORO1B, PAFAH1B3, BHLHE40, UFSP2, CRYGS, TPI1, RTEL1, AHCY, H2BC3, HNRNPA2B1, MUS81, OCM2, NR5A1, DNAJB1, HAAO, SP100, PGM2, H4C3, YWHAQ, H4C15, TERT, TAL1, TP53BP1, H3C4, PPP6R3, SIRT6, TBL1X, H3C3, AURKB, ORC5, GPA33, HNMT, H4C1, SENP7, PNKP, DDX24, ORC1, GNL3L, PTPN5, HGD, MADD, SYAP1, H4C14, GAR1, RABIF, USF1, AHNAK, MICA, DOT1L, PHYKPL, REM2, HDAC8, MEN1, CHEK2, CCDC43, ACAT2, MLH1, TERB2, TMSB4Y, CERS1, RFC1, EGR1, RUNX2, DKC1, SNAI1, RPL13, NR2C1, H3C7, TP53, AFAP1L2, XRCC3, ADA, ISG15, OR2H1, RGMA, PRDX6, BAZ2A, PIAS4, LRRC25, WRAP53, WDR4, KCTD17, HDGFL2, ORC2, PITX1, NUDT14, PAGE5, PDE1B, PDLIM2, C1orf35, APPL2, AKR7A3, PARP2, SENP6, CAMK2A, RBBP9, POT1, TOR1AIP1, ZNF148, MZF1, H3C1, H3C11, FES, NABP2, TKT, TOP3A, MAP2K3, FEN1, TRIM15, KLF4, NAIF1, RB1, TERF2IP, RIF1, ZNF414, IDH1, RAD17, LDHB, DOK2, PAX5, RPA1, PDGFRA, H4C11, H3C6, GLI1, PIF1, SRSF6, SUPT5H, MT1X, CBX1, ALDH3A1, CCT7, CCDC32, TMED10, SP3, PARP1, HSP90AA1, WFS1, AKT1, CTCF, NAT10, PEX5, ASS1, PGM1, NFKB1, RELA, UPF1, FABP2, DNA2, FANCD2, PIPOX, LYAR, ZSCAN4, ETS2, PHYHD1, CCT4, MDH1, NOL12, GPR52, MRE11, TALDO1, THOC1, HNRNPU, H4C9, PKM, CCDC137, SENP1, H3C8, H4C4, S100P, NR2F2, ASF1A, HCLS1, C12orf43, FOS, ACY1, HMBOX1, THOC5, RUVBL2, BLM, XRCC5, E2F1, DDB1, HDGFL3, ANXA8L1, RAD9A, MORC3, ORC3, PHPT1, PTMA, H3C10, XAGE2, PGD, IL1RN, SP1, PIN1, ZEB2, SMC6, BANP, NAF1, LRSAM1, AKR1B10, ERCC1, BIN2, GSS, PGLS, KLHDC4, HNRNPD, DAXX, MT3, EID3, BMP2K, DHX38, FERMT3, SMC3, H4C12, H2AC1, GNL3, PROSER2, TUBB4B, HAT1, TINF2, H4C2, TNKS, ARPP21, XRCC1, CEBPA, ASF1B, NOP10, GAMT, UBE2D3, ETV1, SUMO2, DDX19B, EPHX2, RFC2, TEN1, CTNNB1, NVL, THOC3, DNPH1, CEBPB, CASP7, LRIF1, SULT1B1, H3-3A, EIF3G, PNMT, PPP1CC, ETS1, DHX36, KDM4C, FANCA, RAD51, LGALSL, TERF1, HMOX1, WRNIP1, H4C8, SIRT1, SBDS, AR, RUVBL1, TNPO2, DCLRE1C, HRG, AIMP2, RNF113A, ISYNA1, NEFL, RFC4, EIF4B, H4C16, BMP7, TP73, PCP4, DCLRE1B, CRYBB1, WT1, SCRN2, PAICS, RGS14, KDM1A, C19orf53, GNMT, ZC3H18, RPL19, CTC1, DPYSL3, SNCG, RGS3, PABIR1, ATR, CAMK1D, KLF2, SENP5, SRM, TRIM16, POLE2, SCLY, NSMCE3, DNAJC9, EWSR1, SUMO3, FAM131B, NUDT18, NFATC2, AURKA, CCM2, EEF1D, MYCN, STAG2, RINT1, HMGB1, DBNL, HIF1A, CARS1, TWF2, TEP1, CPSF4, ADPRH, DDX23, GAS2L1, SOX5, IFRD2, HDAC2, WARS1, POLD1, TRMT1, ATRX, MSH2, KEAP1, NFX1, LTA4H, H4C6, MYC, HOXA3, POLD3, CPPED1, AKR1A1, APEX1, KIFBP, IVL, ZBTB48, KMT5C, RPA2, SENP3, WRN, TFAP2B, H2BC1, CHEK1, MRTO4, HNRNPC, MCPH1, ZNF790, CLK3, PPP1R10, STING1, LDHA, PML, VGLL4, TCEAL7, EPAS1, PA2G4, H4C13, RBKS, MCM2, MAP4K2, FANCL, AMPD2, ANXA5, STAT3, ACD, ARID1A, CCDC9, TUBB2A, TMSB10, POLH, CPNE3, DNMT1, CBX3
Column: DataSheet1.xlsx-Table_S4-Table_S4_Fulllist_of_telomere_related_genes

Genes (493): PRKD2, NDC80, RPL27, FAM50A, DNMT3B, ORC6, PCMT1, PPP2CA, AKIRIN1, CYP2E1, EIF5B, SCGB1C1, RPL31, DST, TF, PLOD2, SH3BP1, IQCH, SMARCC2, PYCR3, ATN1, JAK2, GTF2A1, DNMT3A, MSN, BRD2, MCCC2, NEK4, WDR5, SRRM2, PI4K2B, NME4, TMEM109, RBFA, PPP1R1B, SRSF11, YBX3, MYH9, PUS7, RPL26, ANGPT4, IVD, PACSIN3, GANAB, RASGEF1C, LGALS7, RAPGEF3, H1-1, CEP131, CDKN1A, WHR1, OPA1, APLF, FRG1, EPHA6, DHX37, INO80C, RBM33, CENPF, DUSP10, SKIC8, S100A7, PRKCQ, RPS2, RBBP8, SGO1, YWHAG, NTRK1, EPB41L1, H3-4, MAPK14, CCNA2, RPLP2, CFL1, KIF4A, DBNDD1, OSBPL11, ZKSCAN4, RRAS2, DUSP22, USP15, FOXJ3, FXR2, LASP1, MACROH2A1, MCM5, RPL12, UGDH, SMARCA1, RAP1A, ATP2B3, TDRD6, ZMYND11, MCM3, CDC16, SERPINB12, COCH, PRMT2, MTA1, FKBP3, NLGN4X, CSRP1, THRAP3, RPRD1A, ADISSP, PRKAR2A, ATXN2L, SF1, BABAM1, CTNNA1, ZNF703, HSPA6, FGFR3, PRMT6, DLG2, CYFIP1, TBC1D15, DMPK, LCP2, SET, PPP2CB, CHFR, DCK, RPL26L1, MBD3, ARHGAP20, PRMT5, PDCD2, CAPRIN1, E2F4, SYNE1, RPSA, NUMA1, BDKRB2, PPP1CA, RBBP7, PKIB, CNST, SMC1A, SOAT1, MACROH2A2, HMGN2, PLOD1, BRSK2, MET, E2F3, MAPK15, SYK, APPL1, RACK1, KRT10, LCK, ATP2B1, RPS16, MIS18BP1, USP9X, RPS6KA4, ARMC6, CDK1, EEFSEC, DTYMK, PRPS1L1, DSG2, MECP2, TRPC5, IPO5, PRMT3, KAT2B, MAST1, DIP2C, SNRPD1, ASNS, HDAC4, RPL36, PABPC4, SMARCA5, SKP1, BUB3, NEXMIF, PAXBP1, ANP32B, CHTF18, IRS4, LRRN1, YTHDF2, MCM6, LEMD2, ALDH1A1, PALM, BAIAP2L1, RPS20, DRC4, KAT2A, LGALS1, TRIM47, VIRMA, KDM4B, CDKL2, PPP1R7, KHDRBS1, MTREX, HSPA1A, CDCA8, ZC3HAV1L, RNF40, PDCD6, NAP1L1, ATP1A1, ACAD10, SDF2L1, PFKL, CYLC2, PAPSS1, YES1, FHL1, BRCA2, PCBP1, REPIN1, SNRNP70, NEK6, MYF6, STAG1, RPS6KA5, ZNF281, PRDX3, MCM3AP, TRIM7, PGRMC1, DOCK2, MALT1, MYH10, AMPH, MAP7, PCK1, HSPA4, RPN2, CCNB1, RBM15B, CDKN2B, PCNT, MAP4K3, GREM1, G3BP2, NIPBL, KPNA2, ACLY, CHD5, PRKAR2B, PRDX4, RALGAPA1, SAP30BP, TAGLN2, FOXD2, TAF2, PITRM1, E2F2, RNF2, CACNA1B, CD7, RAVER1, IFITM1, CHD8, GNE, CKAP4, EPS8L1, NEK8, CHD7, APEH, STK16, ZC3H13, RPLP1, LARP7, RPL23A, MAP3K3, RPS6KB2, IGF2BP3, RTL6, PRMT7, NUCLEOLIN, PIK3C2B, PTPRG, MARCKS, SEC16A, PAK5, SUV39H1, IPO8, SLC6A12, JSRP1, PEA15, API5, MAPKAPK5, CAMK2G, ROCK2, TRIM28, IRAK1, OSBPL9, MAPK3, HNRNPCL1, TBX1, PSMA2, PDCD4, YTHDF3, SLTM, FBXO22, SF3B4, SORL1, PDAP1, ANXA1, HNRNPA0, RPL27A, SEC24B, PACSIN2, RCC1, RPL23, ATP6V1A, ILF2, KSR2, SIRT3, NEK2, EMD, DCTN2, MAP3K2, DDX3Y, HDAC1, MARF1, CHAMP1, BARD1, RCC2, TOX4, WDR82, BCCIP, PSMD13, HMGB2, DUSP11, MAPK1, TFRC, ACTN1, UGP2, HDAC3, RPS7, CARM1, MCRS1, RPS19, BACC1, REEP5, KMT5B, PPP1R17, SH3YL1, RSBN1L, POLDIP3, NCAPG, CHAF1B, PRKCSH, TPT1, ANXA2, CDC20, TBCD, TBPL1, SRP14, AP2A2, USP22, HMGN1, NT5DC2, PSMB5, REV3L, MACF1, TRIP10, LANCL2, UBE2M, MYOM2, DHX40, PACSIN1, STRADA, HMMR, CDK20, IQSEC3, RYR2, GABRB3, G3BP1, FOXD4, FBXO21, IP6K3, MYO1C, CLASRP, MYO10, FKBP6, RPS6, TLN1, ROCK1, GMNN, UBR5, DMD, H2AX, KMT2D, GAP43, PIM2, EDN2, SPA17, SOCS1, SPHK2, GIGYF2, WIPI2, BCKDK, GRPEL1, NASP, RPS8, ALPL, KIF13B, RIC8A, TUBB1, CLPB, U2AF1L4, FGFR4, ANOS1, KCNS3, SYNE2, CPNE2, CDC73, STK26, CFAP58, GSPT1, BASP1, RYK, TMED10, ERH, RPAP1, SUV39H2, ZGPAT, YTHDF1, ARHGEF18, AASS, PSAT1, NSUN2, S100A8, NUDC, GPATCH8, MACROD2, MARK3, NADK, DARS2, GLG1, UTRN, SEPHS2, LRWD1, CERK, ABCD1, SLC3A2, CASK, PLAT, DOC2B, CLIC3, PHGDH, GTF2A2, HP1BP3, SDHA, EDC3, RCOR1, KMT2A, KDM4A, ARRB1, RPRD1B, EIF5, HSP90AB1, FARSA, PRX, ATRIP, MPZL1, RAC1, PRMT1, ANXA4, CTTN, NAA15, RING1, PSPH, HK1, TSPYL6, RPL10, RPL21, TMPRSS13, SFPQ, PPP1CB, SH3GL2, YWHAB, CRK, CBFB, RPN1, DLG4, ABCF1, MCM4, IGF2BP2, ZNF140, PCNP, RPL17
Column: DataSheet1.xlsx-Table_S4-Unnamed_1

Genes (495): GRWD1, ILF3, SLX4, CSE1L, RECQL, RTCB, NFAT5, USP20, VCP, APOBEC3F, YY1, NFRKB, PSMD10, NR1H3, RPS10, CLIC1, HNF4A, RAD51B, FOSB, ARF3, THG1L, MAT2B, CGGBP1, MYF5, BCAP31, CCNQ, REV1, BCKDK, RAD54B, PSMA7, PSMB6, MITF, DDX1, ATF6, FH, PSMA8, AZGP1, POLR1B, PARM1, ZBTB9, TNIK, SEM1, DHFR2, CSNK2B, SLC7A7, DHX15, SERPINH1, RPS4Y2, MAP3K4, RPS11, RAB10, ELAVL1, CTCFL, RAD52, TPR, CMPK1, THOC7, SERBP1, ACTR2, PALB2, ATP5F1A, POLE4, SLC39A10, IDH3A, MAPK8, RAD23B, SOD2, ACTR3B, FOXP1, CTDP1, NACA, PIR, WDR31, FOXP4, HMGA1, ZFP36L1, MBD2, NABP1, LONP1, PKLR, NFE2L3, RTN3, FKBP5, SARNP, NFKB2, PRKDC, MYEF2, RPS4Y1, RFC3, FBH1, LSM11, UCHL1, CREBBP, LRATD1, RAB6A, LGMN, ATP2A2, CCT5, EIF5A2, LIG4, PRPF19, YWHAZ, PC, SLC25A6, ETV4, HINT2, SSB, XBP1, SND1, THEMIS2, PNCK, TCEA1, DAP3, SLC25A5, STOML2, CFTR, USP7, PRPS2, RBM8A, BRCA1, DHFR, OXCT1, ZBTB16, POR, ERCC2, IGF2BP1, CDC37, POLM, HHAT, ALYREF, DUT, RTN4, NUDCD2, UEVLD, TRIM22, EIF2AK4, OSGEP, ECT2, TBCA, ATP5F1B, SLC7A6, HMGA2, RAD18, GTF3C3, FRAT2, SSRP1, HDGF, SLX1A, NPM1, KLF9, MSH4, FANCI, DDX5, NUP107, E2F5, PRKCB, RRAGA, DDX3X, DHX33, MSH6, POLR1A, ATF2, SFR1, GMPS, CDK9, MSH3, STUB1, RPS21, TCP1, SMG7, ABCC2, JUND, RAP1GDS1, PYM1, CALD1, NSMCE4A, TARDBP, FOSL1, SENP2, DLAT, NANS, FOXL2, HSPA4L, CCNT2, PIAS3, OLA1, LIG1, HEXIM1, TOP2A, HMGN5, SNRPA1, HMGN3, ATF1, ARF4, HSP90B1, STIP1, LYPLA1, RPS14, SMG6, EFTUD2, POLD4, ESRRA, USF2, XRCC4, SNRPB, MAP2K7, DDX39B, ARRDC5, CHMP4B, HLTF, ACP1, DNAJB11, PURA, FOXK1, H2AC16, CHTF8, RPS17, BOD1L1, RMI1, KPNB1, COQ8B, EME1, GBE1, PASK, UPF2, RECQL5, TOP1, LRRC18, TFAP4, SIMC1, TMX1, MUTYH, HSD17B10, RABL2B, CALML4, ARHGAP9, ETFA, CCT3, ZNF208, RAD51C, WDR38, POLA2, POLL, GLDC, ETAA1, POLD2, ARHGDIA, RAB5C, POLA1, HSPH1, BZW1, GATAD2B, CCNT1, FUBP1, AASDHPPT, HNRNPM, RPA3, ADSS2, TOP3B, NCBP1, FAAP24, PPP6C, TCF7, TAF9, SP110, CDK10, TCF7L2, PMS1, EDF1, YBX1, HELZ, RMI2, ERCC3, NSMCE1, TNIP2, BRMS1, UBXN1, ZGRF1, IKZF1, CTSC, RRM1, SHFL, E2F6, GTF2B, ADK, RPS27, MAP3K5, NONO, CHN2, TNIP3, PPME1, LRATD2, SMAD3, SAE1, RAB1B, LRRC63, PNKD, PARP4, CSTF3, CBX5, CEBPB, LIG3, UPF3A, CPSF6, FANCF, EIF4H, SRC, SNX22, ABCC6, PSMB11, SNRPD3, GPKOW, ZSWIM7, CHMP2B, AHR, ABRAXAS1, JUNB, TRIP13, OTUB1, PRIM2, MYB, TOMM34, DDX21, HAGH, AIFM1, BCL11A, C1QBP, DCLRE1A, NOL3, CALML3, PSME3, TFIP11, ACYP2, NRIP1, ARRDC2, UBA1, RBM14, TOP2B, FOXO3, SYNCRIP, MYOG, EIF5A, SWI5, HMGB3, ISG20, MAPK12, ATAD5, DNAJA1, MSH5, KHSRP, UAP1, RAD21, IRF1, TCOF1, TP53RK, CIRBP, CLSPN, POMT1, POU5F1, FANCG, COTL1, NELFB, FBL, WDHD1, FANCC, CNOT4, PRIM1, RRAGB, SUPT16H, RAD51AP1, PPARG, PTMS, SNRPE, MPHOSPH6, LMNB1, TBX2, RNF8, CCT6A, RPS23, TFAP2A, POLR1C, ABCC8, ABCC5, ABCC4, NHEJ1, ELP1, DDX17, UIMC1, CCT2, LRRIQ4, FAAP100, VPS54, CEP164, ATP5PB, PMS2, BAG3, ETHE1, ZNHIT3, SHQ1, ITGAX, POLR2B, PTGES3, NCBP2L, NR2F6, FANCB, ARF5, AKAP8, RAD1, PRPF31, NOSIP, EPHA4, ALDH2, FLI1, FOSL2, POLE, RELB, RPL34, MAP3K1, MXI1, TAF15, MYOCD, RPAP3, CSNK2A2, DSCC1, DNAJC8, XPO1, XRCC2, FUS, NAMPT, GAPDH, NUDT21, DLST, PIAS1, PARK7, ASPG, HNRNPA1, YWHAE, RAB35, LRRC41, RPS28, TFAP2C, CREB5, REL, FANCE, TRAPPC2, CACYBP, CRYM, DNAJC3, RARRES2, RNF4, ATP5PO, CHN1, SHMT1, POLE3, SNW1, NAA11, FANCM, BRIP1, NAA30, PEBP1, MDC1, ADA2, CNOT12, ST6GAL1, DNAJA2, CCT8, SMG5, KCTD15, NFATC1, NAA10, REST, SRSF9, CDK13, UROS, UBTF, POLR2E, HEXIM2, CDC27, NIPSNAP1, TCHHL1, DHX9, MAX, RAD51D, PRP4K, SIRT2, GEN1, FKBP8, TOPBP1, PSMD5, PAFAH1B1, RPS4X, ANP32E, RPS15A, RAD54L, POLR1E
Column: DataSheet1.xlsx-Table_S4-Unnamed_2

Genes (488): TDRD5, KLF5, AARS1, USP8, UBE2A, PSMA1, EZH1, ARL14, PRPS1, TSPYL2, TDRKH, FOXN1, MPND, CABP2, CSNK1A1L, ILKAP, TEAD1, ABCC3, ARHGAP15, DMAP1, TXNIP, ACTR3C, ZMIZ2, TFEC, AARSD1, ARHGAP10, RNF20, LEO1, FOXP2, WEE1, SP140, VAMP4, PTGES3L-AARSD1, PSKH2, TUBE1, FOXN4, INO80, TUBB2B, RRAGD, ARID4B, TDRD10, RABL2A, ARPC5L, RPL10A, FOXO4, SAP30, ARHGAP12, CSNK1D, MMS19, TEX13B, RHPN1, ABCC10, KARS1, UBXN2B, PTPN23, KLF6, KMT2C, PDS5A, EIF4A3, TDRD12, PIGN, DOLPP1, BET1, PIGK, CDK14, SIN3B, VAMP3, GATA3, KLF7, IPO13, PIK3R4, RB1CC1, PRKD3, NDOR1, ARL5B, BRMS1L, USP50, RHPN2, CTAG1A, ELOVL7, LSM7, FOXJ1, USP33, LRRC40, RRAGC, ABCC12, MOV10, COG3, POC1B, KMT2B, GPATCH1, TSR1, DNAJC11, ACTR3, ARL4A, TNNC1, EP300, ZNF837, SETD1B, TSPY1, KLF15, ZNHIT6, HHATL, PSMC4, NAA20, TUBB6, ARRDC4, GDAP1L1, SEC63, ATG16L2, PRPF4, PPM1E, PKMYT1, SYDE2, CCNE2, FOXK2, FOXO6, UPF3B, TTBK1, ARL4D, ACTR5, PHLPP1, GATA5, RPAIN, PLCG1, POMT2, ARPC5, CDC20B, TSPY8, LRRC59, PABPC1L2A, STX8, DBF4B, RNASEH2A, PBRM1, CABP1, FOXN3, ELOVL6, SLC7A5, RAB9A, INO80E, ARHGAP21, HABP4, UAP1L1, HAGHL, GPATCH4, TNNC2, PNPO, ELOVL2, TTBK2, DNTT, ARRDC1, TMEM201, TREX2, PIK3C2A, CSNK1G1, SMARCC1, TNPO3, ELOVL4, PLCL1, PDXK, PLCD3, FOXP3, SAP30L, ANAPC1, PIK3C2G, HMG20A, ANAPC7, SETD1A, VPS18, XRN1, TDRD1, ANKLE1, TEX13A, GAPVD1, EXOSC6, PSMD8, TUBB8, SMARCA2, AHCYL2, KDM6B, ARHGAP26, STX10, GATA4, PSKH1, ELOVL1, BUD23, PCSK9, RAB9B, HDAC9, PHAX, PLCB2, TFPT, NUFIP1, SLF1, USP21, RNF222, CALML6, FOXF2, PAXIP1, EIF2B3, POC1A, CENPO, TREX1, UTY, DYDC2, RIDA, GIGYF1, ABCC11, UBE2R2, CCAR2, RAB29, KLF12, FZR1, PLCE1, RRP8, TSPYL4, ARHGEF28, CDK12, TEAD3, KLF1, ARL4C, EZH2, RTF1, ELOVL3, FOXN2, EFCAB7, VRK3, GSTZ1, SMARCE1, RHBDL2, CDK11A, CDC23, GATA2, TEAD4, CAMKV, CDK16, DHDDS, CDC25B, EIF4A2, USP18, ABCC9, CSTF2, PSMB8, RAD21L1, LRCH1, TGFBRAP1, ANAPC4, ARHGAP45, CDK17, CSTF2T, DHX35, DHX32, VAMP5, FOXJ2, RPS27L, RAB38, PLCD4, ARID4A, YY2, CDK11B, PLCB4, PLCB3, CAMK1G, TRAPPC2B, HIP1R, SLC25A33, GMIP, ZMIZ1, CTAG1B, DARS1, SEC61A2, USP39, TSPYL1, PPP2R1A, SP140L, TSG101, ZNF451, CDK5, TBX15, TSPY2, MECOM, UBTFL1, CTAG2, VPS36, LSG1, TENM3, GPS1, VAMP8, PRPSAP2, PSMD11, PIK3CD, PPM1D, TRIM23, RBL1, CNPPD1, ZNF497, SIN3A, CSNK1G2, EIF4A1, PPP2R1B, TEX2, ABCC1, CALML5, TRAPPC4, ARHGAP27, GINS3, SLC7A11, KDM6A, ARL11, DDX46, TLN2, MKI67, PIK3C3, KASH5, PLCB1, VPS28, PSMC3, MTF2, TADA1, PHF1, RNF7, SLC7A9, MEI1, AAR2, VPS39, RAB7B, CDK18, ATF7, CSNK1A1, NAA35, RPS18, SMARCA4, ARHGAP23, EFCAB9, TSEN54, EFCAB3, ERMP1, TRPS1, CALM2, ARRDC3, TEAD2, USP2, VRK2, KCTD16, TSPY10, ARPC2, ARF1, CSNK1G3, ACTR8, VRK1, DDX50, TSPY4, PABPC1L2B, CDK15, GAK, TSPYL5, PRPF38A, GATA1, SLC7A13, ARF6, FOXH1, DNAJA4, PRDM16, RAB7A, CDK19, DHX16, OPHN1, TDRD9, AMPD3, COP1, FOXR1, INO80B, LSM8, ARID3A, GNL1, RPS27A, SUZ12, TNIP1, SETSIP, PPM1N, PHLPP2, FOXO1, SLC7A10, SMU1, VAMP2, HMG20B, KLF8, LRR1, CNOT2, HIP1, NSFL1C, MOV10L1, CCNE1, CABP4, LRRK1, PSMD6, ARHGAP35, HELB, TFEB, SART3, LPIN3, VAMP1, EHMT1, SEC61A1, SUDS3, FLCN, PPM1F, RHBDL1, LRCH3, INCENP, GATA6, CMTR1, LAGE3, PRPS1L1, STX6, FOXM1, PRKD1, TNFRSF6B, PDS5B, APAF1, OGG1, TDRD3, ELOVL5, NAT16, ARV1, DQX1, PLCH1, TUBB4A, JAZF1, RPS10-NUDT3, CALM3, CDK2, PIAS2, CAMK1, SYDE1, DNAJC6, PLK1, DAW1, DHX34, LPIN2, TDRD7, TDP1, UBE2B, NOC4L, PIK3CB, WDR5B, ADSS1, RBL2, PLCZ1, MLH3, ASH2L, PSMD12, PIK3CA, RABGEF1, DHX8, AHCYL1, PLCL2, RBBP5, KLF3, PIK3CG, CHMP7, GMDS, NCAPD3, MASTL, RBX1, TFE3, ATAD2, PRPSAP1, CSNK1E, IWS1, LRCH2, EIF3J, PLCG2, RHBDL3, PLCH2, DPY30, RACGAP1, SNRNP40, CDC25A, ATAD2B, SETDB1, PAF1, ARHGAP42, MLX, BET1L, AMPD1, PLCD1
Column: DataSheet1.xlsx-Table_S4-Unnamed_3

Genes (91): TTI2, HIC1, ZCCHC7, CDC45, DYDC1, ZFP42, RBBP4, CDK8, POLR2I, MRPS11, MDN1, MED12, MORC4, PABPC1, CHMP4A, HYOU1, TELO2, ISCA1, PHF20L1, SMG1, FPGS, MED18, ZNF32, ABCB7, PDK1, SLC25A36, ZBTB44, ATG16L1, PARL, SIRT4, PDK3, YRDC, SPO11, NCBP2, GCSH, SUN2, SLC7A8, VPS25, MED13L, PDK2, MRM2, MRPL34, XRN2, CCNC, SIGMAR1, TRMT5, SETX, BNIP1, CALM1, OSGEPL1, PES1, ZMYM2, AARS2, NUP98, RAB32, PFDN1, MED13, PPM1K, KLF17, POLR2D, TFAM, MAJIN, TTI1, SUN1, MRPL49, NLRP2, NAGS, PGS1, AHSA1, PDK4, MED14, GDAP1, CCNL2, SNF8, MED31, LEMD3, TPRKB, PARP3, GET4, SIRT5, MED12L, ISCA2, FXN, LPIN1, CHMP4C, DMC1, TRAP1, C1D, POLR2G, SLC25A19, ABCB6
Column: DataSheet1.xlsx-Table_S4-Unnamed_4

Genes (981): COL3A1, RBP1, ZNF791, IQCN, ADORA3, GK5, HBD, SDCBP, CXCL1, BCL11A, STAC2, PSD4, SMG1, MAP3K7CL, CCL2, PPP1R26, TEAD3, LPXN, PCDH7, COQ8B, RPS24, ZBED3, ADCY9, ERLIN1, E2F5, KCTD10, PLAU, SMAP2, SCUBE3, IL10RA, NDNF, MT1M, JUNB, LDOC1, HPF1, TBC1D4, SLC7A5, H2AJ, TCL1A, RAB17, KHNYN, MEF2C, CXXC5, KLHL42, GNB4, SPEG, ETV2, CD38, MZB1, NIBAN1, PCP4, TBX2, IL6, STOML1, KIAA0232, ITPK1, TP53INP1, IRF4, LEF1, NUPR1, TRIB3, NLRC5, ICOS, TSLIG2, UTRN, TMEM123, S100A3, TPSAB1, CD3D, TCF7L1, KLF15, GNG2, EPHB6, NDUFB10, GDF15, PNOC, TRIM32, ZBTB3, ZNF532, POP7, SLC4A1AP, TMEM223, PCOLCE2, HSH2D, AASS, HSPA2, THBS4, SINHCAF, LRTOMT, PRAG1, CDK12, LURAP1, MYH10, CSPG4, AMPD1, KNTC1, ROCK1, WDR45B, IKZF4, SLC24A3, KCNK3, SAP25, ADAMTS8, TIMP3, PERP, POLG, RHOBTB3, HOXB7, HOXA4, LRRC15, ZW10, KCNA5, CHCHD6, TSPAN2, LIME1, GTSE1, CCDC190, LONP2, SLC36A4, FCRL3, ROBO3, DLG5, INKA1, SLC12A4, EEPD1, SNX30, TRIB1, RASD2, SLC45A1, IER5L, FANCG, SDC4, PNISR, PLEKHG3, PAFAH2, DUSP3, SCARA3, CHCHD1, ADH1A, TRIM36, IL18RAP, HFE, LIMS2, CEMIP, PPP1R14A, PACSIN3, LENG8, PIGX, BANK1, TNFAIP3, PSORS1C1, MYOM1, FCRLA, HCST, CD74, SH3RF1, PTCHD1, FLRT2, BACE2, SERPINE2, DPEP2, TBX21, FYN, KIAA1217, POLR2C, CD6, ZHX3, TLE1, KRT75, GJB2, GFPT2, CYP4F11, ALOX15B, RIMS3, MYO1F, CXCL8, ARHGEF25, NTF3, FOS, CTPS1, LPP, PDE8B, ADI1, PTGR3, APLNR, RAC2, SLC2A3, TIGD7, TIMM8A, IFT25, ARHGAP10, P2RY8, GALNT6, POLDIP2, STAP1, PLD5, ZBTB16, SMTN, GANAB, CHD7, ZC3H12A, RGS16, IL2RG, COX6B1, CST7, NOP16, TUT7, CCDC71, RAB33B, GPR183, LRPAP1, DACT3, ISG20, CNN1, FCMR, PFKFB3, OS9, F13A1, ITGA5, AKAP17A, ZNF77, NDUFAF2, PRRT1, SOCS3, ZNF696, FAM204A, OLFML2A, MOXD1, LACTB2, CCT5, KLK1, CD48, DEF6, SCRG1, MAP4K1, PTPN3, CSF3R, WWC3, PAPLN, TMEM204, MYRFL, FKBP5, OGT, NR2F6, NPDC1, ADH1B, CHMP4C, PRRX2, MNDA, HBB, SH3RF2, DVL3, DUSP26, HSPB8, RASGRP1, SGCD, LRCH4, MRAP2, GBP4, CORO1A, APOB, ADAMTSL2, C12orf57, FAM241B, PCDHB12, BTC, ITIH4, TTLL7, CCDC8, PNMA8A, MRPL16, ITPR3, YPEL3, ACADL, HSPB2, PTGS2, EGR2, SRPK3, FKBP10, CD52, TNFAIP2, DCHS1, PPP1R15A, PTPRCAP, CD19, BFAR, CXCL2, SLC39A14, CSDC2, ITGB7, KDM6B, ADPGK, SPOCK2, MRPL19, GREM1, THAP10, LARP6, ENPP5, CD22, TLCD5, TASP1, OAF, CFDP1, SEMA4A, NCOA7, MICOS13, KGD4, MYOT, SLC14A1, LAMP5, STK10, C2CD4B, NPTX2, PLEKHH3, MYDGF, MCTS1, SHANK3, HOGA1, PHF23, NKTR, GMDS, CST6, NLGN1, ACAP1, PTH1R, SELE, DNM3, EDN1, DHCR24, PLPP7, TGFB1I1, SNIP1, JCHAIN, WRAP53, TNF, CD163L1, ECI1, DENND6B, DOK4, PLCH2, PAFAH1B3, SRPRA, ZNF416, USP18, MIMS2, WDR55, C12orf43, MCOLN2, CD24, COX7A1, FOXC1, PBX4, HES6, B3GNT8, SPSB2, RYR2, TSPAN32, FHL3, TIMP4, SEL1L3, FCN1, S100A4, CENPV, PCGF1, ATOH8, ZNF426, TUBB1, UBA7, LRP10, TRPC1, SLC35D4, FCN3, TAGAP, ETNK2, HLA-DQA1, NUP210, GADD45GIP1, GM2A, AP1G1, REC8, DNAAF2, PDK3, FAT3, SLC1A3, FHL1, ERC1, SPIB, ITGA11, TMOD1, RAVER2, SMAD6, PADI4, C10orf88, SYNC, RASL11A, CRNKL1, CD247, PRRT3, DENND3, NFXL1, COPRS, AKAP8L, POLR3F, ARHGAP33, TP53INP2, ZFP36, DIAPH1, CDS2, UQCRB, GSTO2, STAT4, NR2F1, RUBCNL, MRPL12, ATOSB, MANBAL, FAM181B, SETD6, NEXN, GPD1L, GPR68, FAM110B, PLP2, SAMD9L, FABP3, MRPL58, MCAM, PPP1R3F, CX3CR1, NIBAN3, GZMB, KCNK17, ALCAM, VPS52, LEFTY2, RPS17, CRACR2B, ACTA1, TAOK1, PEX11A, NBEAL2, DMAC1, SNF8, JPH2, G0S2, CD8A, STK38L, AVEN, ARID3A, SLC41A1, PLCE1, IL7R, CPED1, CERCAM, ZBP1, SFRP4, ARRDC5, IMMP2L, LIG1, EGR1, RPL31, SNAPIN, TENT5B, CD37, APBB1IP, USF1, SFRP1, PARVA, CNTRL, FHL5, SDC2, CCL4L2, CITED4, SLC27A5, EPB41L3, CAAP1, UBD, CYGB, ZDHHC18, FNBP4, COPG1, MRPL33, UQCRH, RIPOR2, SGCG, GPRC5C, CSRP2, QPRT, VCAM1, TBC1D10C, DOCK2, HBG1, PGM5, CD1C, E2F2, ZFP42, COL13A1, GSDMB, CD83, RNF19B, PROK2, ALPK2, ATP1A2, RPL35A, MAN2B2, RRAGD, MAP9, SLC20A2, RUSC2, AOPEP, PHGDH, CR2, ARHGAP30, GET3, TUBB3, PSMA2, FOXD2, DSEL, NELL2, HBEGF, ETV3, FNDC1, SLC35F6, ACTN4, MTRFR, ATP13A1, ASB2, MT1A, USP13, ZNF12, GALNT15, SNTA1, ARG2, ACTRT3, COX17, PATL2, TNFRSF13B, INMT, SERPINA3, FMO1, FLNC, SELL, IFI16, ZNF277, GBP5, MAOA, ALDH1A3, SIK1, LCP2, VPS35L, BLK, UBFD1, SLC2A14, HNRNPH1, TMEM144, EPSTI1, FZD2, DYSF, CYB5D1, ARHGAP9, DUSP5, PKD1, MINDY2, ALDH18A1, RBPMS2, PALLD, RAMP1, SPR, ADAM8, POU2AF1, PRUNE2, ZFP91, TMEM120A, SAMSN1, TMEM154, LOC728392, TMEM119, FGGY, RPL39, NECTIN3, ADA, ARSJ, KHDRBS3, RAB5C, ETS1, CINP, COX7A2, HPS6, ELP4, PLAC8, DMXL2, LMO7, PMM1, ITGAM, NXPH3, EPC2, DENND4C, RLIG1, TMC6, CSRP1, PROM1, RASAL3, PDGFA, SFRP2, TC2N, CCT4, GZMK, RPS21, C3, LIMA1, PIGM, PCDH20, TMEM11, TENT5C, FKBP11, ZFP36L2, ZNF526, MED1, KDM5D, FANCE, THUMPD2, CCNL1, NSMF, OSM, TIPE3, HACD1, SPIN4, TGM2, PRRC2C, SLAMF1, GZMH, IL32, MFHAS1, LTB, EIF4B, DOLK, PLCG2, FIBIN, PLSCR1, HLA-DOB, ZBTB47, GPR18, NCS1, CD55, LRRC57, CARD11, TTC33, CHSY3, LCN6, ANXA2R, MMP11, ITPRID2, PAK1IP1, C5orf46, UFSP2, ZNF296, HOXB8, ALPL, AKNA, HRCT1, SYTL1, GCAT, NNMT, EXOSC5, RNASEH1, CDH3, ITGA10, TRANK1, HDC, WAS, THBS1, ITK, DNAJC19, HMCN1, RIC8B, GLDN, ENDOG, SCG2, ADRA1B, PDIA6, WDR25, CD44, CD7, FOSB, THY1, SGCA, MANSC1, HLA-DPA1, FRK, FAH, TIMM44, TMEM176A, ICAM3, SAMD4B, CD79A, BTG2, IL17B, TIMD4, ASTE1, CLEC11A, IER3, FXR2, TCEAL2, FOXD1, ANO1, ZNF540, DLST, TYW2, IGFBP6, JAML, ANKRD1, RGS5, VPREB3, CLDN23, NHP2, PRPS2, DENND1C, KCNMB1, GNG7, MAST2, WFDC1, PLN, TMEM263, CD79B, HOXC8, USP36, CPLX1, NR4A2, FRZB, WSB2, CRYAB, GNG12, FDCSP, GPR132, MX2, ELK1, ITGAL, SPINT2, HERC1, FCGR3B, ALDH1L1, COMP, STX8, ALDH1B1, PLBD2, CDH2, EDNRA, PLEK, IGFBP2, NPNT, PFDN6, IL2RB, GEM, CCDC126, OSBPL3, PELI3, ZBTB40, EXOSC4, IRF8, ADGRL2, TRAF3IP3, CD151, CAP2, STAC, HLA-DMA, PPP1R12C, ZPR1, SNCG, SORT1, ARL17B, TRA2A, TMEM71, IRAG2, PRND, BLVRA, LEPROT, A2M, LRRC47, ZCCHC8, C12orf75, HOXC9, PPP1R3C, RAB9B, CXCL13, LPCAT3, PIK3CD, GON7, CD69, PTPRG, PVRIG, PRR3, GLIPR1, SLMAP, ZNF25, TMBIM1, DOCK8, NFIA, SIDT1, MMP9, TDRD10, COL1A2, STIMATE, CTSG, FCER1A, MRPS28, CTSZ, SLC25A4, BTN3A2, CXCR4, FAP, STAMBPL1, CCL8, ITGA8, PRF1, TENT4B, HELZ2, MYH11, ECHDC3, STMN2, ACTC1, CRABP2, FCHO2, FERMT2, HCLS1, MRPL38, NDUFS5, MAPK4, KLHL6, CYTH4, FAM217B, ZNF385D, RER1, PLCB2, ZNF649, LRP1, RGS1, CCL21, PCYOX1, SLIRP, RCAN2, RCSD1, CBLN4, TNS1, MTLN, ENC1, RPL26, MAGOH, CCDC107, KLHL30, ZNF684, UCP2, SHC4, PDLIM3, CDKN2AIP, BAMBI, OGN, IRF2BP1, REEP2, LTA, CXCR5, CALHM5, YIPF6, SSH2, SPON1, PIM1, SHROOM3, CEP70, IL13RA2, GALM, NKD1, RALB, SV2A, RASL12, NABP2, TDO2, SERP2, CRIM1, ARHGAP4, ZNF343, TIPE1, COL1A1, CLK1, CAMK1G, RGS2, ENTPD1, MMP14, CKMT2, MTHFD1, CH25H, KCNK15, CAPRIN2, PIM2, KRT7, JAK1, SEMA4D, SLC12A8, MYOZ1, PTGIR, PGGHG, LMOD1, MT1X, PHLDA1, HSPB7, OSTM1, ZBTB9, ANKRD35, PEBP1, PARP14, TMSB15B, CCR7, PNP, HEY2, MED11, SBSPON, PASK, CD96, PCED1B, MARCKSL1, CADM4, HBA2, PLXNB1, EGR3, FAM114A1, FICD, PID1, HLA-DOA, CCL3L3, GRIA2, RPL10A, KLHL9, TMEM47, HBG2, RNF170, SLC47A1, BEX5, LRRC8A, LUM, TRIM22, PDE3A, PELI1, PCDHB4, ACVRL1, NKG7, STARD8, LAX1, PRKCQ, DCANP1, EVA1C, CLMP, NTRK3, CRISPLD2, JSRP1, HIF1A, SERGEF, PARVG, NTN1, COPG2, IL1B, C3orf70, ZFHX3, WFS1, CBS, LIMCH1, NPAS2, FAM50B, CD3E, PTGDS, PNPLA7, FAM133A, LGALS3BP, TPRKB, CDH13, PRICKLE1, BHLHE40, EFHD1, RPS4Y2, SMOC2, MGP, ACTG2, CD5, MAP3K6
Column: DataSheet1.xlsx-Table_S6-Table_S6_Fulllist_of_defferentially_expressed_genes

Genes (10): SNCG, FHL1, WFS1, CSRP1, CHD7, FXR2, SMG1, RPS4Y2, FOXD2, PACSIN3
Column: DataSheet1.xlsx-Table_S7-Table_S7_Fulllist_of_telomrer_related_DEGs

Genes (10): NR2F6, PASK, WRAP53, PRKCQ, PIM2, FOSB, ARRDC5, TRIM22, CDK12, ZFP42
Column: DataSheet1.xlsx-Table_S7-Unnamed_1

Genes (10): ADA, TEAD3, ZBTB16, E2F5, EGR1, AMPD1, TBX2, PLCG2, CAMK1G, PLCH2
Column: DataSheet1.xlsx-Table_S7-Unnamed_2

Genes (10): ISG20, FOS, ETS1, JUNB, JSRP1, BCL11A, ARHGAP9, KLF15, HIF1A, CCNL1
Column: DataSheet1.xlsx-Table_S7-Unnamed_3

Genes (42): ACKR1, CD3D, CCL14, TM4SF18, TNFRSF13C, RGS5, NKG7, C1QB, MT1H, CXCL14, MYH11, BMX, PLA2G2A, C1QC, MS4A7, HAS1, STC1, CXCR2, NIBAN3, CMTM2, FBLN1, CD3G, MMP12, PI16, SPP1, KCNJ15, EREG, MS4A4A, SELE, ADGRG3, LMOD1, PLN, EDN1, ITLN1, TOP2A, ACTA2, HK2, BMP6, CD3E, BMP4, FCGR3B, ITK
Column: DataSheet1.xlsx-Table_S14-Unnamed_5

Paper: PMC11371612
